Paper: PMC6420018
Gene lists read by software from the paper's tables and supplementary files (Rummagene). Names were converted to human gene symbols, whatever the organism studied; row order is not kept.

Column: pone.0213494.s001.xlsx-Low_LDL-C-Gene_Symbol
Caption: down-regulated, 158 up-regulated remained significantly differentially expressed in high LDL-C baboons after p-value correction (**S1 Table**)  Expressed genes in low and high LDL-C baboons v2.(XLSX)  Click here for additional data file
Genes (528): AADAC AAR2 ABAT ABCA6 ABCA8 ABCB11 ABHD6 ABT1 ACACB ACKR3 ACOX2 ACOXL ADAM28 ADCY9 ADH4 ADH6 ADK AFM AGT AGTR1 AK5 ALB ALDH1B1 ALDH5A1 ALDH7A1 ALDH8A1 ALKBH4 AMZ1 ANGPTL1 ANGPTL3 ANKRD35 ANKRD37 ANKRD55 AP1S1 APLF APOA5 APOC3 APOF APOM APTX ARAP3 ARG1 ARGFX ARHGEF16 ARHGEF37 ARL1 ARL11 ARL6 ARRDC4 ASCC1 ASGR1 ASGR2 ATF5 ATG5 ATP6V1D ATP6V1E2 AUNIP AZIN2 BAAT BARX2 BCAP31 BCL10 BEND3 BEST2 BFAR BGLAP BGN BORCS5 BRIP1 BST1 BYSL C1D C1QTNF1 C1orf159 C2 C5 C6 C9 CACNG2 CAPZA2 CASTOR2 CAT CCDC102A CCDC62 CCL22 CCNJL CCR9 CCT8L2 CD207 CD27 CD302 CD70 CDC42EP1 CDCP1 CDH1 CDKN2B CDO1 CDS2 CECR2 CENPQ CENPW CEP295NL CETP CFAP54 CGRRF1 CHID1 CHMP6 CHST7 CIDEC CIMAP3 CITED1 CLEC4E CLEC9A CLN5 CLU CMTM1 CNGA4 CNIH1 CNNM2 CNOT7 COL27A1 COL5A3 COMMD10 COPS4 COPS8 CPS1 CRAT CRB2 CRIP3 CSTF1 CXCR1 CXCR4 CYP27A1 DCUN1D5 DDN DDX43 DENND2B DHFR2 DLEC1 DLGAP1 DLL3 DMGDH DMRT2 DNAJB13 DNAJC15 DNAJC22 DNM1 DRC8 DSCC1 DUSP10 DUSP3 DYM E2F2 E2F8 ECHDC2 EEF1AKMT2 EEPD1 EID2B EIF1AD ELOVL7 ELP3 ENKUR ENPEP ERBB3 ERFE ERLN ETV2 EXOC6B EXT2 F7 FAM124B FAM167A FAM168A FAM169A FAM187B FAM222A FAM47E FANCB FASTKD2 FBXL2 FBXO17 FBXO32 FER1L5 FER1L6 FGFRL1 FGG FOSL1 FOXC1 FOXI3 FTCD FUNDC1 FYB2 G6PC1 GABPB2 GABRD GALR2 GARIN2 GBP7 GCNT7 GDF7 GEMIN2 GEMIN7 GFRA2 GJA3 GNG7 GP6 GP9 GPATCH3 GPLD1 GPR171 GPR18 GRIN1 GRM2 GRPEL2 GSPT2 GSTZ1 GTF2H4 GUCY2D HAL HAMP HAO1 HAT1 HAVCR2 HDAC2 HHAT HINT1 HIPK1 HJV HMCN1 HMGA1 HMGCS2 HOXA9 HOXB7 HOXC4 HOXC5 HRG HSD11B1 HSD3B7 HSPA9 IDO2 IFT46 IFT81 IGF2 IL1R1 INKA2 IP6K2 IPO5 ISG20L2 ITIH1 ITIH2 KANK2 KANK3 KCNAB1 KCNE2 KCNH8 KCNJ13 KCNJ8 KCNN1 KIF14 KIFAP3 KIR3DL2 KLHL26 KLKB1 LAMB2 LAMTOR1 LANCL3 LDHC LHB LIN9 LMNB2 LMO4 LMO7 LPCAT2 LSM4 LSM6 LURAP1 LYSET LYSMD2 MAFG MAML3 MAP2K6 MAP6D1 MATN1 MBD5 MCMBP MCTP1 MEIG1 MERTK METTL1 METTL21A MEX3B MOK MON1B MPHOSPH6 MRPL35 MRPL47 MRPL50 MT-CO1 MT-CO2 MT-CYB MT-ND2 MT-ND3 MTERF3 MYCN MYH7B MYO18A NDUFAF3 NDUFS6 NDUFV2 NFIC NFU1 NGEF NINJ1 NOL4L NOP2 NOS3 NPAS3 NPB NPHP1 NPM3 NPTXR NRARP NRSN2 NUDT14 NUDT3 NUF2 NUP62CL NXPH4 ODF1 OLA1 OPN1SW ORAI1 OTC OTULINL OTX1 OVOL2 P3H4 PAK3 PAK4 PAQR5 PAX5 PCOLCE2 PDCD7 PDE1B PDE6H PDXK PFKFB1 PHAX PHYHD1 PIGP PIN1 PKD1L3 PLA2G4C PLEKHA1 PLEKHF2 PLG PLXNA4 POLQ POLR3E PON1 PP2D1 PPA2 PPIL3 PPL PPM1J PPP1R1C PPP1R3D PPT1 PRDX1 PRELID2 PRLHR PRMT8 PROZ PRR29 PSD2 PSMA2 PTCHD1 PTRHD1 RAB27B RAB2A RAB32 RAB35 RAB3C RAB43 RAB6B RARRES2 RBBP8 RDH12 RFESD RGP1 RGS16 RILPL2 RMI2 RNF175 RNF8 RO60 ROM1 RPL10L RPL15 RPS16 RRAS2 RUNDC1 RUNDC3A RUSC2 RXRA S100A2 S1PR3 SAA4 SACK1D SDHC SERPINA11 SERPINB6 SERPINF1 SERPINF2 SERPING1 SEZ6L SFRP1 SGPP1 SH2D6 SHCBP1 SIPA1L3 SIRT4 SLAMF9 SLC10A1 SLC10A7 SLC16A10 SLC24A3 SLC25A26 SLC27A5 SLC2A2 SLC38A3 SLC46A2 SLC4A10 SLCO1B1 SMCO1 SNAPIN SNED1 SNX31 SPA17 SPARC SPATA7 SPINK1 SPP2 ST6GALNAC3 STAB1 STAG3 STAP2 STAR STPG4 SUB1 SUMO4 SYCE3 SYT4 TAFA5 TAT TBC1D7 TBP TBX18 TCEAL1 TCL1A TECPR1 TFAP2E TGIF1 THBS1 THOC3 TICAM1 TJP2 TK1 TLK2 TM4SF4 TM9SF2 TMA16 TMEM109 TMEM177 TMEM203 TMEM248 TMEM40 TMEM44 TMEM89 TMPRSS13 TMPRSS6 TMX1 TNFRSF12A TNFSF8 TOM1L2 TOPORS TRAPPC2 TRMT10C TRNAU1AP TTK TTR TVP23A UBE2A UBE2C UBN2 UCN UPK1A VAT1 VEGFA VEZT VPS33A VSIG2 VWA5B1 VWCE WDR31 WDR64 WSB2 XDH YPEL1 ZCCHC7 ZMYM4 ZNF2 ZNF256 ZNF319 ZNF324 ZNF530 ZNF585B ZNF613 ZNF624 ZNF689 ZNF708 ZNF709 ZNF713 ZNF740 ZNF830 ZNF862 ZNHIT2 ZNRF1

Column: pone.0213494.s001.xlsx-High_LDL-C-Gene_symbol
Genes (353): ADA2 ADGRE3 AFF3 AGBL2 AGPAT5 AGXT2 AIF1L AK5 ALDH4A1 ALDOB ANKRD33B ANKRD63 AP1S3 AQP2 ARHGAP29 ASIC3 ATG101 ATP12A ATP1A1 ATP6V0A4 AXDND1 B3GAT2 BACH2 BANK1 BCAT1 BCL9L BHLHE23 BMX BTBD3 C18orf21 C1QTNF12 CA12 CACNA2D2 CALB1 CALML4 CASKIN2 CASR CCDC198 CCDC39 CCDC51 CD1C CD300LD CD72 CDH16 CDH3 CDS1 CEACAM5 CENPA CERS5 CES2 CFAP45 CGNL1 CHPF CHRAC1 CIART CKB CLCF1 CLDN8 CLDND2 CLEC17A CLEC2L CLEC4E CLEC5A CLRN3 CNIH2 CNPY1 CNR2 COA7 COL10A1 COL4A2 COPZ2 CORO2A CR2 CRIPTO CRTAC1 CSPG4 CSTPP1 CTSL CUL9 CXCL14 CYP24A1 DCXR DDN DMGDH DMRT2 DPEP1 DPYS DUSP9 DUXA E2F7 EBF1 EEIG2 EFNA1 EGR2 EGR3 EIF4EBP3 ELFN2 ELOVL3 EMX2 ENPP6 EPHA2 EPHX2 EPO ERICH4 ESRRG EXTL3 FABP7 FAM111B FAM194C FAM53B FARP1 FCHSD2 FCRL1 FCRL5 FOXC1 FPR2 FREM2 GABRA2 GALNT8 GAS7 GDPD3 GFRA2 GID4 GM2A GNG8 GPER1 GPR151 GPR35 GPSM2 GPT GPT2 GRB7 GSS H2AC7 H2BC3 HAP1 HBEGF HECW1 HGSNAT HNF1B HOGA1 HOMER2 HOXB5 HOXB6 HOXB8 HOXD4 HRH2 HSD11B2 HVCN1 IGFBP5 IGFBP7 IKZF1 IL27RA ILDR1 IQSEC1 IQSEC2 IRAK1BP1 ITGA2 ITGA3 ITGB8 ITPRIPL1 KCNA2 KCNJ15 KCNK1 KCTD2 KHDRBS1 KHDRBS3 KIAA1549L KIF15 KIF20A KIF26A KL KRT36 LGALS2 LGMN LHFPL4 LIN9 LIPN LRP2 LRRK1 LY96 MAML3 MCF2L ME3 MECOM MELTF MGAT3 MICALL2 MIDEAS MIOX MKRN2OS MPIG6B MRO MRPL44 MS4A1 MTCL2 MVK MYH14 N4BP3 NARS2 NAT14 NAV1 NEK2 NFATC2 NHERF4 NHSL1 NIBAN3 NIPA1 NIPAL3 NKAIN4 NKPD1 NOTCH1 NOX4 NPAS4 NPHS2 NUDCD2 NXF3 NXPH2 OAF ODF1 OR2H2 OSGIN1 P2RY13 P4HA2 PAQR8 PATL2 PAX2 PAX8 PBLD PCBP3 PCLO PDGFRA PEPD PHETA2 PIGX PKD1L3 PLA2G4F PLA2R1 PLAU PLEKHA2 PLEKHD1 PLEKHG4B PLEKHH3 POU2F2 PPIL1 PPM1N PQBP1 PRKG2 PRMT8 PRR35 PRSS8 PRUNE2 RAB3A RAB6B RET RGS17 RHCG RHOBTB2 RNF186 ROBO2 RPGRIP1 S1PR2 SACK1B SAP30L SCNN1A SCNN1G SDC4 SDR16C5 SEC14L5 SERPINH1 SEZ6 SFT2D2 SGK2 SGPP2 SIM1 SIMC1 SLAMF9 SLC10A2 SLC12A1 SLC12A3 SLC22A12 SLC22A13 SLC22A2 SLC22A6 SLC22A8 SLC25A17 SLC26A7 SLC28A1 SLC34A1 SLC35B1 SLC3A1 SLC47A2 SLC5A10 SLC5A12 SLC5A2 SLC6A18 SNTB2 SNX10 SNX15 SPARC SPATA33 SPDYA SPHKAP SPOCK1 ST6GAL1 STAP1 STK32B STK39 STRA6 SWAP70 SWI5 TASL TBR1 TCHP TET1 TET3 TFAP2B TIFAB TINAG TLDC2 TMED8 TMEM174 TMEM203 TMEM229B TMEM52B TNXB TREML2 TRIM25 TSPAN1 TXNDC17 TXNL4B UBE2T UBN1 UBN2 UCN3 UGT8 UMOD USH1C UTF1 VEGFA VTCN1 WDR87 WFDC2 WNT11 XKRX YBX1 ZBTB46 ZFP92 ZNF146 ZNF438 ZNF574 ZNF710 ZNF729

Column: pone.0213494.s004.xlsx-low_LDL-C_baboons-ID_1
Caption: exchange and transport, angiogenesis and glucose homeostasis such as APOL1, VEGFA, IGFBP5, and MAMAL3. **S4 Table**  Inversely correlated miRNAs-genes in low and high LDL-C baboons.(XLSX)  Click here for additional data file
Genes (240): AAR2 ABAT ABCA8 ABT1 ACKR3 ADAM28 ADCY9 ADH6 ADK AGTR1 AK5 ALDH5A1 ALDH8A1 ALKBH4 ANGPTL3 ANKRD35 AP1S1 APLF ARGFX ARHGEF16 ARL1 ARL11 ARL6 ARRDC4 ATG5 AUNIP BAAT BARX2 BCAP31 BCL10 BEND3 BEST2 BFAR BORCS5 C1orf159 CACNG2 CAPZA2 CCDC102A CCL22 CCNJL CCR9 CD207 CD302 CDCP1 CDO1 CDS2 CENPQ CHID1 CHST7 CIMAP3 CLEC4E CLN5 CNIH1 CNNM2 CNOT7 COL5A3 COPS8 CSTF1 CXCR1 CXCR4 DCUN1D5 DDN DDX43 DHFR2 DLGAP1 DNAJC15 DRC8 DUSP10 DUSP3 E2F2 ECHDC2 EEF1AKMT2 EEPD1 EID2B EIF1AD ELOVL7 ELP3 ENKUR ENPEP EXT2 FAM167A FAM168A FAM169A FAM222A FAM47E FBXL2 FBXO32 FGFRL1 FOXC1 GABRD GEMIN2 GFRA2 GJA3 GNG7 GRPEL2 GSPT2 HAO1 HAT1 HAVCR2 HDAC2 HHAT HIPK1 HMGCS2 HOXA9 HOXB7 HOXC4 HOXC5 HSD11B1 IFT81 IGF2 INKA2 IPO5 KCNAB1 KLHL26 LAMTOR1 LANCL3 LIN9 LMO4 LPCAT2 LSM4 LYSET LYSMD2 MAML3 MEX3B MPHOSPH6 MRPL35 MRPL47 MRPL50 MYCN NDUFAF3 NGEF NINJ1 NOL4L NOS3 NPAS3 NRARP NRBF2 NRSN2 NUDT14 NUDT3 NUP62CL NXPH4 OLA1 ORAI1 OTULINL OVOL2 PAQR5 PDCD7 PDE6H PDXK PHAX PLEKHA1 PLEKHF2 PLG PLXNA4 PON1 PPA2 PPL PPP1R3D PPT1 PRELID2 PRMT8 PTCHD1 RAB27B RAB2A RAB35 RAB6B RBBP8 RDH12 RGP1 RGS16 RILPL2 RNF8 RO60 RPL15 RRAS2 RUNDC1 S1PR3 SACK1D SDHC SERPINF1 SEZ6L SGPP1 SHCBP1 SIRT4 SLAMF9 SLC10A7 SLC25A26 SLC2A2 SLC46A2 SLC4A10 SNAPIN SNED1 SNX31 SPARC SPATA7 ST6GALNAC3 STAR SUB1 SYT4 TAFA5 TAT TECPR1 TFAP2E TGIF1 THBS1 TICAM1 TJP2 TK1 TMEM109 TMEM177 TMEM203 TMEM248 TMPRSS13 TMX1 TNFRSF12A TNFSF8 TOPORS TRAPPC2 TRNAU1AP TVP23A UBE2A UBN2 VAT1 VEGFA VEZT VPS33A VWA5B1 WSB2 XDH YPEL1 ZMYM4 ZNF319 ZNF530 ZNF585B ZNF624 ZNF689 ZNF708 ZNF709 ZNF862
